Paper: PMC7076490
Gene lists read by software from the paper's tables and supplementary files (Rummagene). Names were converted to human gene symbols, whatever the organism studied; row order is not kept.

Column: pharmaceutics-12-00160.nxml--Code
Caption: values of such formulations were also significantly decreased when compared with SFF. IC50 values (**Table 4**)  IC50 of different PP loaded PCL nanoparticle batches after incubation with WI-38 cells for 48 hF1F2F3F4F5F6F7F8
Genes (6): ATP5PF, F2, F3, F5, F7, F8
